Paper: PMC8670126
Gene lists read by software from the paper's tables and supplementary files (Rummagene). Names were converted to human gene symbols, whatever the organism studied; row order is not kept.

Column: 13058_2021_1493_MOESM1_ESM.docx-0-ANTIBODY
Caption: Cytokeratin at **1**  Additional file 1. Primary antibodies stock concentrations and dilutions. 1Stock concentration not available
Genes (12): CD68, CD274, CD34, VWF, CD4, MRC1, THY1, PTPRC, FOXP3, FAP, CD14, CD8A
